Gene lists read by software from the paper's tables and supplementary files (Rummagene). Names were converted to human gene symbols, whatever the organism studied; row order is not kept.

Genes (2266): AKAP13, SERGEF, RLIM, KATNB1, LIN7A, GIPC2, KLRG1, BLVRA, ENAH, CHST13, TEX101, TRIM77, ACRBP, IZUMO3, CCDC146, NFIA, CAVIN3, CCHCR1, ITGAV, SPMIP11, PTTG1, TMED9, GARIN4, RFX2, ALPK3, DOCK8, COQ3, TMEM120A, PPP2R1A, MSI2, FOLR1, NIPSNAP1, PARD6A, SALL4, MMRN1, CCDC184, RNF126, TIMM9, SBSPON, TSACC, SMURF1, PRODH, BAIAP2L1, HOXB7, CDC14C, H1-7, TEX36, ST3GAL4, LRWD1, NOS3, PTPN14, SGMS1, POLE2, TARBP1, PRM1, PPP3R2, CCDC136, PCDHA9, CNTN2, RAB27B, CKB, SCP2D1, CCDC60, MAP4K1, TBC1D26, SIGIRR, CDHR4, ATP1B1, CCDC182, CIMIP2C, PHYHIPL, NKAPL, SLC39A4, GOT1L1, ATP1A4, FAM24A, COLEC11, USP44, IGF2BP2, RAB9A, TSTD3P, ZMYND15, KMT2C, ADAM18, ZNF732, UGT3A1, ETV2, ERICH5, KIF7, SPMIP7, ERICH2, TPI1, HPCAL1, PAX6, SOD1, TMEM151B, SPATA24, GALNT13, ARL4A, ADO, PRRX1, MAGEB3, ITGB1, HSPBAP1, DMD, C20orf141, LRRC23, SPDYC, CTHRC1, CHDH, ABCB7, LRIT1, PLEKHG3, CXorf38, PRDM1, TRPM8, AARD, CAD, PACRG, COX4I2, SLC7A8, CCDC61, DRC2, CRIM1, TBC1D13, SLC6A1, CKM, ALDH3A2, CHRNA7, AKAP3, CMC4, KLB, PRKCD, ZNF521, C10orf120, ACOT9, ELAVL2, CFAP45, H1-0, SAT2, PLOD2, TBL2, CCDC39, SPIN4, ATP8B3, TXLNG, DNAAF19, SHC2, BFSP1, DUSP1, RNF151, C5orf58, CHRNA3, ZP1, H2BW2, DCTPP1, LSM5, ZRSR2, OXT, BMPR1B, YIPF6, ZMYND10, DXO, PNPLA6, ARHGAP33, EFHB, C9orf153, TRAK1, CCNI2, FOXN4, CPNE3, CARD8, DLX5, CBFA2T3, DHRS11, VEGFC, VSNL1, VIT, CATSPERG, CYB5R1, PIP4P2, PIERCE1, FAM163A, UBE2D4, EIF2S3, PAX3, ZYG11A, RSPH1, PTPRQ, LUZP4, ANO3, ABCC5, B4GALT6, COL20A1, TTLL11, LACTB, MPZL3, HDAC8, GPR143, TRIM17, PGBDF, SKP2, PDLIM1, SAMD12, TCP11, OPN5, CMYA5, CDH5, ZNF883, ART3, VGLL4, CLN6, NSG1, MYZAP, CCDC196, NOX1, DNAL4, FNDC11, PLBD2, MPP1, PPP1CA, HAUS7, AKAP19, CD99L2, TMEM14A, TRIML2, SPANXN3, SUN5, EIF1AX, PRMT2IP, NIN, ALKAL2, MUC1, MUCL3, DNAI1, NEK2, LDOC1, TRIM7, RBP7, DIPK2A, TMBIM4, B3GALT4, IL7, HTR7, AKR1B1, ACAP1, GPM6B, SLC22A16, SLC1A5, FAM171B, COX7B2, SMS, SERPINB5, PRAP1, IRF2BPL, DACH1, SPIN3, YBX2, PSMD10, GARIN1B, DSG2, DLG3, ACTRT3, PYGL, SAMD13, KDF1, FOXP4, PHF7, MVD, GDI1, CFAP53, MCUB, TBPL2, OCIAD2, PTGER4, FAM9C, RASGEF1C, RCBTB1, TSSK1B, LAMP3, LOXL2, DPM3, NLRP9, TTC29, PPP1R1C, GAB1, NLRP7, ITIH2, UBE2Z, CRAT, FBXW10B, POTEA, SIRPD, FAM209B, NMI, CIMIP1, NIT2, KYAT3, B2M, ZNF519, LAMP2, SLC6A2, ZNF182, ZPR1, FSCB, EPHA10, GTF3A, CTSW, PROK2, CIB4, DEFB119, C8orf89, EZR, PHC2, SCEL, GABRA4, LAG3, TPM2, TUBA3E, SIX1, SGTB, CELF1, UBQLNL, NOPCHAP1, JAG1, LIPF, TMEM225B, SLC35F2, ABRA, SLC6A16, SLCO4A1, DYNLT2, NSDHL, H2BC21, ARHGAP10, MYL11, HMGB3, PTPRF, DRICH1, TAB3, AKAP7, AIFM1, FANK1, C22orf23, EXOSC2, LRRC20, TTLL6, AFG1L, ODAD1, GM2A, ACTL8, ACSL6, NDUFB11, SLC12A7, PPP1R14D, S100A10, TLE1, COX6B2, SSBP3, TAFA2, TNNT1, TBPL1, ZPBP, MET, ARHGAP45, C11orf71, CYFIP2, C12orf42, CNP, SCG3, SPATA17, ATIC, KLF5, SPATA31F1, PTPN3, ZNF761, ADA, ATG4A, BNC2, TGIF2LY, MRPS15, IFT70A, MTUS1, ZBTB1, BRWD1, PLCZ1, PDPN, HLA-B, CLTRN, RPS6KA6, BPIFB1, DENND11, GPI, ITGA6, PP2D1, MORN5, ZBTB33, COX7B, FZD5, OTUD6B, GMPPB, PLA2G6, TTC9, UBE2E2, CCDC22, FHL5, CABLES2, SOD3, SAMD11, SMPD2, TAF4B, ODF2, EIF2AK4, HOXB13, UBL4B, ENOX2, DRC1, MYBL2, GSE1, NMNAT2, BEX3, ZNF233, LYZL4, DGKB, SPATA32, CHD7, TAF1, ARRDC5, CCDC134, NCOA7, CYB5R2, PRPS1L1, CACNA2D1, RAB13, MAP1A, CIMAP1A, H1-4, CHM, ZNF185, ZNG1F, ADAM32, SLC5A2, USP51, SCG5, AK4, SOHLH1, PIWIL1, CRYZ, GTSF1L, ADGRG6, WDFY1, GSTM3, INA, PADI6, DNAJC5B, PLAAT1, FAM229A, GTF2IRD1, ZP3, FGA, DNMT3A, SPAG17, FMN2, PDZD11, WIPF3, EHD3, TET2, ESCO2, CFAP276, GADD45A, CLGN, CCDC70, HSD17B11, HNF4G, ARL6, ICAM3, SLC25A52, POU2F1, PRDX4, FTL, CFAP210, AGAP3, KPNA7, SLC22A15, TPM1, TCEAL1, POLN, COMP, RGCC, GNAQ, MCOLN3, ID1, MRPL32, FKRP, PRM3, GLB1, CHKB, NEO1, GNAI1, ENTHD1, CYLC2, TMBIM1, BANF2, OXCT2, NEXMIF, LRRC69, SPMAP2, TSSK6, RPL39L, H2AC25, CETN1, ADCYAP1, POU5F2, SEPTIN12, C5orf46, ERLN, ZNF654, TEX29, SPMIP6, CALR3, SPTBN5, WDR87, SOX5, SPTBN2, IQCF3, CTAGE9, BCL7A, PLA2G2C, C8orf48, CEP70, KLF3, ZSCAN26, ALG13, GJA8, HERC3, LNP1, DDX25, BCOR, TMLHE, YTHDF2, CHEK2, SSX1, FBN2, TUBA4B, ESRP2, TBL1XR1, STEAP4, FAM47B, FAM221B, CAPZA2, TRAPPC5, PAGE1, SHBG, GABRB2, LRRC63, GARIN6, MORF4L2, TPRG1, MARCKSL1, FGD5, CCDC89, RRS1, NOTCH2, SWAP70, ART5, SPATA9, RYR3, PMM1, C12orf71, PIP4K2B, MORC4, ISYNA1, KATNAL2, TEKT4, ANXA10, DTHD1, PENK, DSG1, MEIS2, ZPBP2, KANK2, HOMER1, GPR25, DCLK2, AKAP12, PTPN12, STX6, SPATA31G1, CHCT1, TEAD1, LIAT1, SPACA3, DERA, C10orf53, PRSS21, TMEM205, TRIM31, NKAP, BANK1, GULP1, C1orf94, ZNF711, STX3, SPMIP4, TUBA3C, ACSBG2, HDC, GARIN2, FAS, MDK, RRP1, SLCO1A2, CCNA1, HMGA2, CD151, UBE2A, MAF1, KIAA1549, PRR29, TCF3, ADAMTSL3, PHKA2, ODAD2, HSF5, TET3, CCDC63, ELK1, HMGA1, TSPAN1, SPA17, ACTL10, CCDC62, MAP3K19, KLHL13, RASGRF1, G6PD, FDXR, INSIG1, MFSD6L, BHMT2, PPP2R3A, ACTL9, CCDC74A, TSPAN4, CDR2, ANO6, ELK4, RBM41, PTGFRN, WDR72, FTMT, ROPN1, EYA2, PDCL3, PPP1R2C, COPRS, MOSPD2, MT1X, CASP3, PABPC3, TEKT2, SPINK2, ETV3, G0S2, PCDHB2, LEFTY2, TMCO2, RHOB, LRRC46, CCIN, TBX18, ZIC4, STAMBPL1, CCDC116, LRP2BP, EOLA2, YAP1, ETDB, WDR54, CCDC160, NRM, SLC26A8, LYZL2, HGFAC, NEUROG2, YY2, C8orf82, SLC9B1, HES1, ARHGAP9, BBIP1, RPS4X, KPNA5, WDR88, GLT1D1, HSPB9, RUNX1T1, CT83, COX7A2, SPRR2F, CDPF1, ANXA11, YBX3, ADIG, BCL7C, PTGR1, DIAPH2, SULT1A1, TEX38, ACTN3, DKKL1, EPHX1, CGREF1, ZSCAN16, CADPS2, SCD, H2AJ, STKLD1, IZUMO4, SLC25A28, DAW1, DZIP1, HSPB1, CORIN, WDSUB1, SAMD10, RSPH6A, PKIG, SPIDR, PSTPIP1, GNL3L, NDUFA1, TAF2, NLRP14, PPP1R42, SOCS6, GPX1, KCNK12, TIMD4, YPEL2, CALCR, ZDHHC15, PPP1CC, TAF9B, PIM2, TYRO3, KLHL42, H2AP, BSPRY, C8orf33, FBRS, SPOPL, GALNT15, NDUFAF3, GGTLC2, BPI, RTL10, TMPRSS12, MVP, SPATA6, CAPNS1, ELP5, PCDHB6, DNAAF11, GRAMD1C, DRC10, CCNI, GJA5, MARCHF11, IL13RA1, MDH1B, MGAT4D, PRPF39, ZNF449, PLPPR4, OVOL2, RTN4RL2, RNASE11, PRKD2, PTGDS, SIGLECL1, NEK10, ERICH3, PDE10A, MGST2, WDFY4, CFAP107, PLAC8L1, UBXN6, TOR3A, NRG1, RALB, RAB11FIP5, NUDT6, ZSWIM2, HMGN4, SLC25A35, STARD6, DRC5, PITX2, STX7, GGT6, P4HTM, SPACA1, UBXN10, ZFHX2, GSDME, DET1, ALLC, OVOL1, RABGGTA, PHKG2, ADAM15, CHPT1, NR2E1, C16orf86, SLC25A5, GAB2, UTP14A, ELFN2, SERPINB6, PORCN, ZNF600, NDUFB4, PRAME, SMIM21, GOLGA8H, BOD1L2, APEX2, HEATR9, ERCC6L, PKD2L2, SESN2, TYSND1, P4HA2, MALL, PSEN2, LRIG1, ZDHHC3, TP53I11, FAM170A, ZNF683, FRMD1, KCNG1, HFE, PCK2, MARCHF10, NMU, CHAC1, UQCC3, PLK1, TEX44, CCDC7, MLXIPL, GPT2, NBPF3, CFAP43, TTC27, SPOCK1, KCNC2, PCGF3, DOK1, LYAR, ELOVL4, H2AC16, SLC25A10, SLC13A5, BAALC, RDH13, TAF10, RNF113A, PSMG4, PLIN2, DRC7, DHCR7, PRR23E, SDK2, ODF1, KCNC1, ZNRF4, LRTM3, PRPH, SLC9C1, TRAPPC12, CASP6, MKRN3, NAPRT, KIF2B, BTBD18, CIMAP1C, SNTA1, BAIAP2, FBLL1, PARP16, GPRASP3, CLEC4C, TMEM210, TPPP2, PFDN1, NACA2, CFD, PARP10, PRSS58, SH3GL2, ARMCX2, SLC25A13, ANKRD7, MORN4, CFAP184, SPPL2B, CYP1B1, OTOA, SHROOM3, ELK3, KRT72, ADAM29, ETV7, COL4A5, CFAP90, SEPTIN8, FBXW10, TBX3, KLF17, DSCC1, PSORS1C1, KIAA2012, MAP2K4, DPYSL4, RMND5B, TRIM14, MAPK13, LURAP1, LYZL6, CHD6, SYCE1L, PRDX2, CCER1, ISG20L2, PRSS38, CANT1, ANXA2, DNAJB8, CFAP77, TRPM5, ARMH4, SPEF1, DNAH2, NCKAP5L, DNAH3, SPATA46, UBE2U, INSL6, SLC7A7, WDHD1, RANGRF, PRSS55, TRIM69, PLAGL1, PLEKHS1, THUMPD2, C1GALT1C1L, LYPD6B, POLR1D, CNRIP1, CAB39L, SPAG6, RNF168, TMEM202, URGCP, TSPAN13, CDH1, CAPSL, RELN, OSBP2, ADGRA3, TTLL13, MRPL34, DHRS9, TEX26, CATSPERZ, PIK3AP1, SPATA12, SNTG2, DND1, RUVBL2, HILPDA, GPR137, ZFAND4, CFAP126, ADCY10, ATP11C, ODAD4, ATP6V1C2, WDR97, ARSA, ITPRIPL1, PKDREJ, CCDC74B, HYAL4, OOSP2, SMIM22, ID3, FAM3B, ARSJ, TIMELESS, CSNK1A1L, ARMCX5-GPRASP2, DOK2, RPGRIP1, WFDC3, GPR180, TEX35, LHX8, ACRV1, KYNU, FGFR1, TUBB, ARMC3, ZNF706, LRRC8A, ZMAT1, NME8, SLC2A8, AMN1, CDK19, GPR160, USP29, SERPINE2, TEX22, DEPP1, TSSK3, GNAT1, WFDC10B, ROPN1L, JARID2, PLEKHH3, SMO, WDR53, IL4I1, ATP9A, PLIN3, IKBKG, ABCC4, KIF4B, PDZD9, NBPF1, KLHDC10, SLC44A1, ESR2, ZKSCAN4, DNAI3, PDE8B, C9orf57, PCDHA12, OSBPL8, CXorf65, SPTB, CABS1, NLN, BRWD3, DPY19L2, GPR161, ESPN, LRRC1, GOLGA8G, SHD, CCDC38, C2orf81, TEKTL1, KCNK10, GIP, IQCF2, MOBP, ADAM2, CFAP144, GGTLC1, SOBP, LDHB, PROSER3, TMEM217, ADAD2, CCDC54, CDK2AP2, TFF1, TUBA1C, C16orf82, DIO2, SEPTIN9, RFX8, ASGR2, C2orf78, ARHGAP44, TSPAN15, STAP1, SOX18, ZP2, GAA, CISD2, UBQLN3, BMPR1A, PCDHB8, CBR1, DENND1B, PCDH10, DDX3X, PIP5K1B, RND2, PXDNL, NICN1, ZC2HC1C, DBI, CNTROB, RHOC, LRRC36, MAK, CABLES1, TXNDC8, BTBD16, SPMIP2, EPB41L3, ZC4H2, PDHA2, ID2, GPR85, SLC51B, DEPDC1B, AMDHD2, BPIFA3, FREY1, CATSPERE, CFAP97D1, CTAGE1, KCNU1, SLC35D2, FMO5, AQP5, EFNA3, MARK4, CPXCR1, LIN7B, CFAP206, SLC27A5, PCLO, HOXA4, PARP4, CCM2L, SMIM23, PCDHB7, DDX3Y, KNSTRN, LRRC52, DEFB121, SPATA3, SOFU1, PPP1R36, CUL4B, RPS6KA3, ATG9A, C22orf15, SP110, HSPE1, PAGE4, C1orf54, GSG1, NLRP5, GBA3, RPL10L, HLA-DRB1, GAGE2A, SPR, CPT1B, CYB5R5, TMEM270, ABCD1, YWHAH, RARRES2, PIM3, FERMT2, ERICH6, LRRC8D, VAV1, SOX2, AKAP4, CETN3, SREBF1, JPH2, TP53I13, ABCC11, GABRE, SNX12, ESYT3, FAM186B, LRRCC1, PLS1, C1orf185, EPHA6, PLSCR1, DNAH17, SPACA7, TBL1X, SPATA16, TMEM225, MS4A14, OPLAH, PCOLCE2, MORN1, DHH, PATL2, TEX47, GNG12, EQTN, FLACC1, TLR2, PGK1, ZNF474, FMR1, PCCB, NPNT, AGTRAP, B4GALT4, DPP7, ANKUB1, TEKT3, FXN, KLHL10, ZNF674, L3MBTL3, CMTM4, EIF4EBP1, SPATS1, FOXR1, APOC1, APEX1, TEX46, GOT1, PGC, BAMBI, RAP2C, COBLL1, CFAP69, ANXA6, PHEX, HCCS, TDP2, WNT6, SLC9C2, CCDC179, MAP3K7CL, LRGUK, DECR2, PPP3CC, CFAP299, C11orf91, DLEC1, TEKT1, DNAH11, FAM13A, POM121L2, TANC1, TSHZ1, TSLP, EFEMP2, HLA-F, ZEB2, YEATS2, MYBPC1, PRSS37, PCOLCE, ZNF606, PLXNA3, PHYH, CPTP, PKHD1, TUSC1, GOLIM4, TCEAL4, CFAP46, RGS3, RDX, SPEM1, RAVER2, REG4, FCHO1, ATP2B1, GABARAP, C16orf90, USP11, FAM111B, KCNN2, CCN2, LSM10, ACTL7B, RAB38, SGCG, BCL2L12, ZFY, NT5DC1, IMPDH1, MYCBPAP, NAALAD2, ITGB1BP1, CAMK2G, MOV10, LRRC71, PUDP, RBPMS2, PSME1, ERFE, SULT6B1, CHL1, LYL1, DIXDC1, MATN3, TBX5, SMG8, PFN4, CEP295NL, TEKTIP1, ERP29, GEMIN6, STAG2, OBSL1, FOXJ1, ZNF503, SMAD6, SPOCK3, LRRC40, XKR3, ZNF664, PHLDB3, PHF6, TLCD4, DESI1, ASB17, TRIM55, HOATZ, TAF5L, NBPF15, M1AP, PCDHB5, SSX3, PPM1G, CAPN12, LKAAEAR1, TSGA13, TMSB15A, TSPAN6, NAB2, SYNE2, PRM2, GATA2, RNF135, BOC, PRRG1, DCHS1, ROPN1B, MAP3K20, ZNF585B, ANKRD55, EIF5AL1, FAM120C, ZBTB14, RBP4, ARSK, DPPA4, LYSET, NCK2, CCDC42, SEPTIN11, OASL, ADAD1, CD9, SCGB3A2, DIRAS3, CTRB2, PCDHB16, GK2, VPS9D1, MLLT3, EIF1AY, CFAP65, SEMA4D, PEBP4, TMC7, TUBA8, MAGEB2, MS4A5, RAB11FIP1, PAX9, PCYT2, CCDC6, C1orf87, DUSP15, HEXB, TXNRD3, NR1H4, WNT2, FANCD2OS, RABGAP1L, SPINDOC, FAM227A, TCEANC, ENDOD1, LACC1, MSTO1, SCRN1, RSPH9, WEE2, WFDC1, SPMIP3, EFCAB5, CHST14, RAB37, STARD10, FAM187B, DLGAP2, CLCN5, KLHDC9, TMEM247, PCDHB14, BCL2L14, SHLD1, PAPSS2, NDUFAF7, PHGDH, PGK2, HVCN1, RNF133, KCNH8, DRC8, KDM6A, ANKRD30B, ZFP36L2, MROH2B, ABHD1, ADGRV1, ADGRL4, ACTG2, LYLDT1, TSBP1, MB21D2, ANO5, RUSC1, ITGA5, VCF1, GOLGA6L6, VWA3B, MED20, ADCY9, AKAP14, B3GALNT1, CATSPER3, SQOR, ZC3H11D, PHB1, C20orf173, KCNMA1, SPEM2, CRISP2, TWIST1, RFX6, C5, TFCP2L1, ANKMY1, TCFL5, SLCO6A1, GLRX, ADRA2A, CMTM1, PRH1, HSPD1, ATP6V0E2, PLN, PABIR2, SATB1, MECOM, POGK, STPG4, KLHL23, CNGB3, REPS2, SPAG8, KIAA1958, PON1, AFF1, B3GNT4, TENT5A, DNAJB5, TTLL5, NMNAT3, TMEM131L, IL13, ADGRL2, CYP4F12, SPATA33, GRK3, SMC1A, PECR, CATSPER2, THRSP, MCM3, CLXN, PRCP, SLC38A8, CBLL2, RAB40B, GK3, RGS2, TMEM87B, CTSH, HOXD4, RBBP9, GOLGA8S, ZNF227, ZNF628, MUC12, BDH2, MUC19, SH3KBP1, SPATA31F3, STK11, RGL4, POP1, RPL10, AZGP1, TNK1, UBQLN2, MSX2, TCP10L, ARHGEF26, SERINC5, MBD3L1, SMAD9, GMCL2, DYRK3, MECP2, PAPOLB, FAT1, PROCA1, MAGED2, TMEM109, PXYLP1, ROGDI, TMEM95, PRKACB, ABHD12B, EML1, CDKN3, UNC5B, CLU, PLAAT5, OFD1, CAPN11, RNF113B, AP1S1, GPR39, TIMM8A, POM121L12, PCP2, CCDC40, ATRX, SLCO1B3, HDHD3, LETM2, SIGMAR1, SELENON, BOLL, IDH3G, ABRACL, CILP2, ELMO3, NR1D2, C3orf22, MAP4K4, RBM38, GAGE1, PGAM2, TRIM36, C20orf144, EFNA1, PPP1R35, LCOR, GALNTL5, MMGT1, FUNDC2, ERBB4, PTPRN2, PEG10, HLA-DRB5, CYP3A43, LONRF2, KHDC3L, TSKS, GKN1, CMTM2, CERS4, LOC728392, GCNA, SCGB3A1, NFKBIZ, OR1C1, CIMAP1B, QDPR, ARHGEF9, HPX, SDHC, RNF182, LRCH2, TTC21A, ABHD8, ARMC12, ACTR3C, SYNGR1, SLC6A20, ACOT4, TMEM239, SH3RF1, EMB, ZCCHC13, ZNF626, EFCAB10, AOC1, ISOC1, CD2, FLYWCH1, TPD52L3, OR2H1, UBA1, DPPA5, SPAM1, IL32, NAB1, CHCHD5, GSAP, TCEAL3, TBC1D17, PFN2, EVA1C, SCN2A, OLAH, HERC6, LZTFL1, PDXK, SYCP2L, SACK1F, BTD, NUB1, CIMIP4, GPKOW, MSRB2, LELP1, ANTXR2, CCDC169, APOM, IQCF1, DEF6, STX10, FBXO39, APOO, RBMXL2, KIF4A, C3orf62, CCDC83, SLC2A5, CFAP61, ANKRD13A, CAND2, CAPRIN2, NAA10, FAM133A, INPPL1, FGF13, MYH15, HS3ST3B1, H3-5, PRKACG, AHSP, LGALS1, F2, PLAAT3, CMTM7, FOXO3, GSTT4, KIT, FANCB, BBX, NUP155, APOBEC4, RMND5A, SAYSD1, STS, MTRES1, HTATSF1, ZNF385D, ZNF282, PRRX2, TSSK4, NFKB2, C1orf141, DPPA3, FREM2, CCDC185, RASGEF1A, PCBP4, TULP2, MERTK, TTC16, SPATA18, LMO7, TTC23L, ST3GAL3, CDH3, ZNF681, PPP1R2B, CEP55, ERO1A, FBLN7, LRFN4, TP53I3, MS4A6E, FAM229B, PAIP2B, TXNIP, SERPINI1, ANKS1B, ACO1, OPTN, TXNRD1, DUS3L, SLC39A3, TBC1D21, RTKN, TCF4, CDCA7L, TMEM89, DNAI2, TRIM40, SIRPA, ARMCX6, RGS14, POTEJ, MCM6, EFCAB9, TPCN2, H1-2, SKIC3, WDR62, ST3GAL6, LARP6, MPST, OAZ3, GALNT3, GLIPR1L2, CXCL16, MMP20, PHOSPHO1, DPPA2, CKAP4, GOLGA6L2, C10orf62, GNA11, ZDHHC12, AANAT, ADI1, PDCL, REEP4, CLMB, MPV17L, INTS12, MTMR1, FBXW5, ZNF280C, TNP1, C8orf58, TEX55, UNG, LEMD1, PQBP1, TP63, C14orf93, DNMBP, ZBTB42, SCRG1, ACTL7A, HDAC7, ANTKMT, CCNQ, DEFB1, HHIPL2, CDCA3, FBXW12, GOLGA6L7, ZDHHC24, GPX4, PCDH11X, MYO1E, SH3RF2, ARL13A, ANKRD18B, RBMX2, SFMBT1, CARD19, TMEM164, FAM181A, ZFYVE9, CPOX, BRCC3, TFF2, QTRT1, SLC66A3, LYRM9, ZIC3, UPP1, CIMIP6, PRR15L, SLC45A4, PARD3, LIMS2, LAS1L, IRAK1, PIK3R1, DLX6, JAKMIP2, AHRR, FUNDC1, SPATA4, TMEM243, CALB2, NKRF, IPO4, ZNF134, ELOVL3, DHRS4, ELF1, ST6GALNAC2, CCDC81, KRT10, PRR22, LDLRAP1, SMCP, SFXN5, SNX18, PIN4, FIGLA, ANAPC4, BUD31, AMMECR1, LRRC27, TNR, CGNL1, KMT2A, MYPOP, CNKSR2, ARHGAP12, SLC25A2, HOXA10, MRGBP, DNHD1, FNDC8, C5orf52, IZUMO2, AK5, GRAMD1B, SERPINF1, YBX1, DNAH8, TMOD1, L1TD1, ZXDB, DYDC1, CC2D2B, SNTG1, MKRN1, REEP3, ENOPH1, CCDC170, KRABD1, KRT19, ATP8A1, HS1BP3, LOC728743, NUAK1, TET1, ICAM5, KRTDAP, ID4, MAPRE2, CCND2, ACADS, APOF, IFI16, CALM3, GGA1, RGS16, PCDHB12, DDX19B, DUSP23, NFKBIA, CCDC51, NOL8, CNBD1, DCHS2, PCDH17, ARMCX5, EBP, SSMEM1, PDHA1, KBTBD6, CLIP1, MAP7D2, MS4A13, GPR135, SPATA25, HBEGF, ZDHHC1, CDC42EP3, B3GNT2, CDRT15, ZMYND8, C7orf57, TSPAN16, DKC1, ADAM20, COA4, IGLL1, TLE6, LRRC18, DBF4, FUOM, TXLNB, BZW2, DRAM2, TOE1, PHKA1, NUPR2, SEPTIN7, CBLN1, ZBTB32, SLC9A6, TMEM245, RETREG2, ZNF285, UCHL1, LYPD4, IQCN, CPT1A, ADAM30, ACR, CYLC1, MLIP, FAM24B, PLEK2, CFAP52, GRINA, NT5DC2, TP53RK, NADSYN1, ELAPOR1, OTUD7A, CATSPERT, CAT, RASL11B, CEP126, GDAP1L1, F8, ANKRD30A, ENHO, CCDC88B, TSNAXIP1, MGAT5, SEMA3A, HOXC9, KBTBD7, NR3C1, PPM1F, CAMK4, FAM135B, PHLPP1, FEZ2, ESPL1, JAZF1, CPT1C, ATG4D, TRIM71, SPANXN4, RWDD3, KLHL15, NME5, TSPAN33, OTUB2, ODF4, DYNLRB2, LRRC73, LYZL1, MYO1B, NRK, TRAF5, ELMO1, GLIPR1L1, SAXO4, CDRT15L2, RPS4Y1, XXYLT1, CIMIP5, LECT2, OSCP1, C2orf92, NEDD4L, LY6E, RARB, CRYZL1, HAP1, MSX1, LRIG3, SLC38A2, CMPK1, RFC3, ANKRD18A, ESRP1, OXLD1, DNAJC5G, TLK1, PCSK4, PLPP5, TKTL2, RCN1, SPINT1, SKIDA1, RBMX, RASSF3, IDH2, PFN1, TCL1B, KDM1B, CCDC110, OLFML2B, ZC3HAV1L, HOXD1, NANP, GLB1L, FAM209A, FOXL2NB, CCDC200, FAM81B, PRR30, RHOXF1, INPP4A, ZCCHC14, LAD1, ATP6AP1, MYH9, SH2D4A, SPDYE4, ARHGAP23, PCP4L1, MYO7B, MAP7D3, DNAH1, HEATR5B, DENND2D, MMP15, SPO11, NTHL1, SLC29A4, YPEL1, HACD4, SPAG1, MISFA, IZUMO1, ZMYND12, TIMM17B, SESN1, CERS3, ARMH2, MROH7, GAPDHS, HMGB4, GABPB1, SYT13, DNAAF8, KHDRBS3, TTC12, LEAP2, PBDC1, CARTPT, ZNF596, PNPLA4, MAT2B, SPSB4, TIMCC, PRDX1, EFHD1, MSN, RAPGEF2, DNAAF3, FAAH, SLCO3A1, POGLUT1, UPB1, H2BC12, PCDHA11, ZFAND2A, TDG, SPACA4, CATSPER1, CLEC12B, FOXJ2, CCDC159, ZIC1, MINDY1, EXD1, TTLL10, RFX4, SARDH, H3C8, JHY, SLC26A7, NEFM, FSIP2, SCML2, PLCB4, CD55, SLC9A2, IGF1R, ALKBH7, ATP6V1E2, KCNS3, BEND4, HHEX, GGN, SPANXN5, CFAP95, TAFA3, PCDHB3, PDE4D, FOXO1, STEEP1, TRPT1, TMEM220, NOBOX, KRT23, POFUT3, TMEM31, NOP10, IGF2BP3, FRK, FILIP1L, TMIGD3, ASRGL1, BBS5, IRGC, B9D1, TBATA, APH1B, OGT, C1orf56, HSPA2, DDIT4, PRSS16, PSENEN, HUWE1, LHB, PRPS1, SLC67A2, SPACDR, FMR1NB, OLIG1, PBK, CSTF2, PPP1R3C, C4orf17, LDHC, FSCN3, CALML3, LDHAL6B, ZNF618, LMO4, TIAM1, RESF1, CIART, CACNB4, RALGPS2, CDK14, KIF9, CAPZA3, RNF148, DYSF, TMCO5A, LEKR1, TRAPPC14, NEK6, COMMD7, CHST1, HMG20B, PDK2, IGFBP6, SOX4, ADGB, RRAGB, EZHIP, STAT4, STK24, ACTRT2, TSGA10IP, A4GALT, CCDC157, PGM2, VBP1, CHKA, ARHGAP28, ATP1A3, FBXL14, PELI2, GPLD1, MAL2, MMP24OS, CLHC1, TM7SF3, PON2, HIPK2, CCT6B, CABCOCO1, USP9X, PIH1D2, SLC5A3, CXorf66, LAPTM4B, PAFAH1B3, EFHD2, FAM199X, MAGT1, DNPH1, AKAP6, SLC25A4, TMEM14B, SPACA9, VGLL3, NEFH, PLEKHG4B, DNAI4, COMMD3, SNX5, SSBP2, LAGE3, DDI1, GREB1L, CFAP161, TSR2, CPEB1, FHOD3, NDRG2, CCBE1, IL17RC, PARP1, BMERB1, CHGB, SPATA45, SPATA19, MPP3, ASPH, CLDND2, CRISPLD1, TXNDC2, TMEM255B, INAFM2, PECAM1
Column: pgen.1009773.s008.xls-st3_2-gene_name
Caption: (adjusted p-value <0.01 and absolute average loge transformed fold change >1.5) (Fig 3E and **S3 Table**)  Differentially expressed genes between male and female meiotic prophase I.(XLS)  Click here for additional data file

Paper: PMC8428764 (part 3 of 4)
